Paper: PMC7050097
Gene lists read by software from the paper's tables and supplementary files (Rummagene). Names were converted to human gene symbols, whatever the organism studied; row order is not kept.

Column: CAM4-9-1790.nxml--Gene_symbol
Caption: biomarkers across seven DLBCL cohorts. To determine the prognosis performance of OSdlbcl, we collected **2**  Validation of previously reported prognostic biomarkers in OSdlbclHR (95% CI)PATZ1MYCCFLARFOXP1FBXW7RGS1S1PR1SPNBCL2CXCR4eIF2B5SLIT2CXCL9TP53SORL1NOTCH3TNFRSF8IRF8CD5MUM1MMES1PR2DNMT1
Genes (21): PATZ1, FBXW7, BCL2, MME, SLIT2, SPN, NOTCH3, CXCR4, TP53, RGS1, CFLAR, SORL1, CD5, FOXP1, DNMT1, IRF8, S1PR2, S1PR1, TNFRSF8, CXCL9, MYC
